Paper: PMC6889369
Source: Rummagene, which extracts columns of genes from supplementary tables. Genes are given as human symbols even where the study used another organism, and not in the table's order.

Column: mmc7.xlsx-net_probing_ranked_all_gen-Unnamed_1
Caption: See also Figure S4, Tables S5, and **S6**  Table S6. Network-Based Ranking of Cell Cycle Genes, Table S6 Is Associated with Figure 4
Genes (40): SENP6 TENT4B SAC3D1 SOX11 SDCBP EDA2R CNOT2 STAG2 KLHL22 ZNF703 DYNLT1 MAPK11 CNOT7 GADD45A FOXA1 CCND3 NR2F2 PUM1 ID2 NEUROD1 CDK6 CNOT6L WAC BCL3 SMC3 RNF4 MNT PTPRK DACT1 CTCF PHF8 TP53INP1 CHAMP1 PIM2 FGFR2 HES1 ADARB1 PDPN ETAA1 VASH1

Column: mmc5.xlsx-A_-_gene_list-Table_S4_-_Analysis_of_predicted_direct_targets_for_poly-miR_A_List_of_poly-miR_predicted_direct_targets
Caption: See also Figure S3, Tables S2, S3, and **S4**  Table S4. Analysis of Predicted Direct Targets for poly-miR, Table S4 Is Associated with Figure 3(A) List of poly-miR predicted direct targets. (B) GO analysis of poly-miR predicted direct targets. (C) Poly-miR predicted direct targets with lower expression in islet than PE
Genes (221): B3GNT7 SLC1A4 CEP164 DUSP22 ZSWIM4 KCNK5 BAHD1 AMPD2 WDR81 SLC5A6 PDGFB TBKBP1 TRABD OTUB2 GPR137 BACE2 HIF3A CPB1 AP5B1 LOXL4 ATG7 TMEM234 ANGPTL2 PEX5 RAB40C AGFG2 ASPNAT HADH IKBKE SRRM3 TTC31 HIP1 GPD1 KEAP1 CRMP1 TECPR2 B3GAT3 SPRYD4 EZH1 DTX2 C8orf58 DLST SMUG1 TRANK1 SYT11 TARBP2 NAT10 PLEKHB1 RIMS3 CYB561D1 GEMIN7 URGCP SPRED3 RBM38 ARHGEF7 NYNRIN SACK1G CTIF REG1A SLC25A4 SLC35C1 DPF2 SPRYD3 CHRD PEX11B APC2 NME6 ZC3H10 TRIM41 KCTD21 BIN3 RAD9A HARBI1 HSPA8 GEMIN5 MAP3K3 KIAA0930 PCTP AP1S1 KCNA6 EVI5L POLR3D C9orf40 CBFA2T3 SOX12 LRRC20 SYP ULK3 ALG3 BEND3 TMEM143 SEC14L5 GALE STXBP1 KLHDC8B FGF11 SIK1 TMEM121B PACS2 MMP24 IFFO2 THRA LRFN4 PTPRU E2F2 TMEM216 SEMA4F CEPT1 LENG8 ZNF783 USP21 SLC2A12 ABCC10 CPSF4 S100PBP UBE2Z LIMD1 LETM2 TP53 RTN4RL1 EXOSC2 CNIH4 COL9A1 ABCB9 SLC9A8 TTLL4 DUSP1 BCORL1 ADAM15 ZNF512B PLXND1 SLC16A2 DGKD CEP41 NDST2 CHST3 PYGO2 USP28 MDFI PAN2 CTNS ST3GAL1 POLR3A ZBTB5 LIMD2 NKX6-1 TEX261 PIGU TNFAIP3 LINGO1 ZBTB46 MBD2 CBX2 CELA3B CDR2L SIRAL2 KCTD15 CDCA8 RNF185 ZNF74 RADIL CDC25B NME1 RPH3AL CELA3A ZFYVE26 SLC45A4 SLC16A14 HIF1AN TXLNA DPH1 FARS2 ANKRD52 C19orf44 TRMU KIF21B PIPOX IPO13 ESPL1 MNX1 CCNF B3GAT1 PXMP4 RASSF4 SIRAL1 SERPINA3 XKR8 SPTBN4 ZNF641 KCTD17 MED20 KCNJ11 COX14 TAF12 PRORP DNAAF9 RFX1 CBX6 ARL4D PALM3 CDKN1A NFASC CRIP2 PHF8 PLA2G15 SLC29A2 ARRDC3 PIK3IP1 RAB15 KREMEN1 RASL10B ATOSB TEAD3 ATG4B PLAUR DPP3 DTX4 RHOB PLA2G3 EPHA2 ST3GAL3

Column: mmc5.xlsx-C_-_targets_down_PE_vs_islet-Table_S4_-_Analysis_of_predicted_direct_targets_for_poly-miR_C_Poly-miR_predicted_direct_targets_with_lower_expression_in_islet_than_PE
Genes (37): USP28 ZFYVE26 SOX12 CHST3 TP53 ZNF512B SLC45A4 RIMS3 KCTD15 PLEKHB1 LIMD2 ZBTB46 LINGO1 CBX2 MDFI COL9A1 LRFN4 DNAAF9 TTLL4 SLC5A6 HIP1 KIF21B TEAD3 NYNRIN CCNF ZNF74 ANKRD52 ESPL1 BCORL1 HIF3A ZSWIM4 B3GAT1 E2F2 PTPRU CDCA8 C19orf44 BEND3

Column: mmc3.xlsx-G_-_poly-miR_in_PE_PE_vs_islet-Table_S2_-_Genes_regulated_by_individual_miRNA_and_poly-miR_in_PE_cells_G_poly-miR_repressed_genes_also_decreased_in_islet_vs_PE
Caption: See also Figure S2, **Tables S2**  Table S2. Genes Regulated by Individual miRNAs and poly-miR in PE Cells, Table S2 Is Associated with Figures 2 and 3(A) Let-7a, (B) Let-7g, (C) miR-200a, (D) miR-375, (E) miR-127, and (F) poly-miR regulated genes. (G) poly-miR repressed genes also decreased in islet versus PE
Genes (386): STK36 RCC2 TAF6 PLD1 RBM4B MED12 TRIM45 RBP1 GPR153 PRKD2 PFAS GATA5 PXMP2 NLGN3 ID3 DTYMK ZSWIM4 DHX34 EDC4 SPSB4 FANCA DPYSL4 CARD10 NARF ESRP2 SLC45A4 OGG1 KCTD15 COL9A1 CACNB3 CHEK2 SLCO2A1 TOP3A CAPN9 COLQ PLCB3 ANKS6 EPHA1 DZIP1L AS3MT POLD1 MEN1 PLA2G4B TMEM92 SMG9 TNFRSF25 SLC29A3 BRD8 RDM1 PMEL RBPMS2 EFNA4 NPPB NUP188 SLC5A6 LMBR1L TAFA5 SUGP1 FGD1 ARHGEF19 LCAT ST3GAL2 H6PD LIMK1 SAMD14 CKS1B C19orf44 KIF21B NRARP AQP10 MDFI EFNA2 KRTDAP KIRREL2 CYB5R2 H2BC14 CDC45 ARHGEF2 FAM171A2 ZFPM1 POLE TAGLN B3GAT1 ZNF74 ARSL MAT2A EFS CCDC142 TMEM200B POLA2 RCOR2 ASTN2 SAPCD2 GDF11 DIO3 LIMD2 NPFF FGFR3 ACTA1 WDR62 PDE9A TRIM46 SEMA6C GRTP1 ZFHX2 METTL3 HROB WTIP SUFU RNF122 PAQR4 RAD54L SOX12 H4C11 LBX2 SLC25A15 EME1 HAUS5 RFX5 ZBTB46 TTC23 TRAIP RABL2A LRRN2 SMO ZFYVE26 DENND2A NANOS3 GFRA3 RAB34 EFNB3 SPRN CNN1 UBQLN4 FANCG SAMD1 CENPT NKD2 CCDC102A BORA FAM131B IFT140 CRYM ZNF512B PIK3AP1 CCDC167 SLC7A3 CHST14 KIF24 MTG1 CDC25C MEA1 DNAAF9 NFRKB SHMT1 KCNN1 H2BC9 KANK2 LRRC61 ZNF771 GRIP2 VASH1 GBA2 TOP3B TMEM169 USP28 HIP1 CDCA3 ING4 WBP1 TEAD2 PLAAT5 POLR2I EPPK1 ASF1B CHST3 SEC61A2 PABPC1L ERBB2 ZMYM3 BEND3 LRFN4 SLC19A3 EFNA3 MGAT3 H4C8 DLK1 KLHL25 LINGO1 CCDC8 FBXW9 ZNF768 PHYHD1 DDX11 BEND5 PIF1 SPC24 CENPM RECQL4 GINS2 CENPV H4C5 GLYATL1 SAC3D1 TEAD3 ADAM19 PLEKHB1 ALDH4A1 RGL4 RIMS3 ERCC2 PGA5 H2BC17 LEFTY1 VEPH1 LOXL3 NYNRIN TMEM221 ACTC1 ZC3H4 SACK1H BCORL1 CRH CERS1 C2CD4C NFE2 BMF PROCA1 TTLL4 MED22 PALM RNFT2 TEDC2 THBS3 ALPL QRICH2 GAL3ST3 VWCE NRGN CENPA EPHB3 UCP2 AIF1L SP5 POC1A XRCC3 SMAD6 JRK PTGIS KLF15 H2AC11 RPL39L ZNF580 EPHX3 CCNE1 ZNF135 TBL1Y SH3BP1 SKA3 RGS12 SAMD10 TIMELESS NES TP53 FANCD2 PIK3CD MACROH2A2 CCDC40 H2BC11 FIRRM RBM10 DBF4B HAUS8 PSRC1 RASSF2 H3C10 PKDCC ENO3 ZDHHC16 HSD11B2 H2AC20 ZNF444 CIMIP2B UBXN11 PRMT5 PIERCE1 PLD2 WDR90 LHFPL3 CDAN1 RBM5 MORC2 TJP3 DPYSL5 PSPN SLC19A1 TLE6 ARHGEF16 GAL3ST1 USF1 IQGAP3 DACT3 FKBP1B ADCY6 RMI2 PACC1 SELENBP1 PPP2R5D RPAP1 HIF3A E2F2 TOR2A LRRC45 TLCD3B PTPRU RAD51 TSPAN11 H4C3 LIMS2 GNG3 DRC2 ETV4 TCOF1 PPP1R13B CCDC157 KHDC4 ACTMAP ADCY5 NKX6-2 CDCA8 ATP7B FBXO46 BMP7 TTYH1 BANP PRICKLE4 GINS4 NDOR1 TNFRSF9 NOTCH1 ASAP3 CADM3 GMIP TONSL FZD2 YPEL1 TCF7 CARHSP1 HAPLN3 LIG1 PLEKHG4B RND2 RTL1 CBX2 FSD1 SIX5 MAPK12 AGBL5 CCNF TMEM44 ESPL1 CABLES2 TP53I3 GTSE1 SEMA6B CACNG6 DNMT3B PKN3 MAD1L1 SAMD15 AMHR2 CEP72 SRY CAPN6 RNASEH2A PTPN5 C6orf52 SHF MOK ZNF467 INPPL1 RANBP10 SMARCC2 ANKRD52 ESPN KIF2C
